Paper: PMC5693307
Gene lists read by software from the paper's tables and supplementary files (Rummagene). Names were converted to human gene symbols, whatever the organism studied; row order is not kept.

Column: v1.xml-Table_2-Gene
Genes (6): CNR2 MBOAT7 UGT1A1 TM6SF2 PPARGC1A LPIN1
